Paper: PMC12308062
Gene lists read by software from the paper's tables and supplementary files (Rummagene). Names were converted to human gene symbols, whatever the organism studied; row order is not kept.

Column: HUMU2025-8942542.nxml-Table_1-HGNC_gene_symbol
Genes (19): FAM20A, AMBN, KLK4, ODAPH, GPR68, SP6, AMTN, ENAM, COL17A1, MMP20, ACP4, DLX3, RELT, LAMB3, ITGB6, SLC24A4, AMELX, WDR72, SACK1H

Column: HUMU2025-8942542.nxml-Table_3-HGNC_gene_symbol
Genes (5): DLX3, ENAM, AMBN, SACK1H, COL17A1

Column: HUMU2025-8942542.nxml-Table_4-HGNC_gene_symbol
Genes (9): SLC24A4, FAM20A, ACP4, WDR72, MMP20, RELT, AMBN, ENAM, ITGB6
